Gene lists read by software from the paper's tables and supplementary files (Rummagene). Names were converted to human gene symbols, whatever the organism studied; row order is not kept.

Genes (5): ACKR2 DIO2 DIO3 MAB21L3 UBA7
Column: ijerph-15-00886.nxml--Unnamed_0
Caption: event tree of the auxiliary dam shoulder [39]. The fuzzy probabilities are shown in **Table 6**  Experts’ judgments of piping of auxiliary dam shoulder in the flood seasonD1D2D3D4D5D6D7D8

Paper: PMC5981925
